Paper: PMC11190664
Source: Rummagene, which extracts columns of genes from supplementary tables. Genes are given as human symbols even where the study used another organism, and not in the table's order.

Column: main.nxml-Table_4-symbol; main.nxml-Table_5-Industry; main.nxml-Table_6-industry
Genes (8): C12orf57, C2, C3, C4A, C9, C6, C7, C5
